Paper: PMC6360360
Gene lists read by software from the paper's tables and supplementary files (Rummagene). Names were converted to human gene symbols, whatever the organism studied; row order is not kept.

Column: MOL2-13-338.nxml--Gene_name
Caption: list of OGPs obtained from mass spectrometry were filtered according to the following parameters: (**1**)  List of O‐GlcNAcylated proteins related with proliferation and progression of cancerACTBHIST1H1CHIST1H1EHIST1H1BLMNANPM1MigrationNRNPA2B1AHNAKANXA2InvasionUTRNHIST2H2BFHIST1H4ATCP10L2HIST3H3SLC3A2MEP1AHNRNPKCANXSRSF4ZC3H13VPS13B
Genes (19): H3-4, H1-2, VPS13B, NPM1, H1-4, ZC3H13, HNRNPK, SRSF4, MEP1A, ACTB, UTRN, CANX, H2BC18, LMNA, AHNAK, SLC3A2, ANXA2, H1-5, H4C1
